Gene lists read by software from the paper's tables and supplementary files (Rummagene). Names were converted to human gene symbols, whatever the organism studied; row order is not kept.

Genes (48): PPARA, MAOA, EP300, PIK3CA, RAF1, SNCA, PRKCA, ESR1, MMP9, PGR, MAP2K1, GSK3B, GRK2, AKT1, NR3C1, PIK3R1, EGFR, IL2, PPARG, MAPK8, MAPK3, AR, SIRT1, MAPK1, PTGS2, IGF1R, PTK2, CASP3, TNF, PRKCZ, PIK3CD, MTOR, IL6, PTPN11, VEGFA, TLR4, MAPT, MAP2K2, CCND1, MAPK14, PRKACA, COMT, BCL2L1, CXCR4, F2, ERBB2, JAK2, APP
Column: ao5c03751.nxml-4-core_target

Genes (30): PTGS1, ABCC1, CA4, ADORA1, RXRA, HSD17B1, CA7, ADORA3, MAOB, GRM5, SHBG, CYP19A1, CA12, ABCG2, CBR1, SLC5A2, CYP1B1, CES1, PLA2G10, ESR2, MMP12, MMP13, CES2, PLA2G5, POLB, AKR1C3, PPARG, TAS2R31, BACE1, ESR1
Column: ao5c03751_si_001.pdf-12-Unnamed_0

Genes (32): GCGR, ALDH2, EGFR, FASN, IL2, PLG, ERBB2, SRD5A1, PPARA, CDK3, HSP90B1, RARA, IDH1, HSP90AB1, PDK1, PLAU, CCND1, CCR4, F2, ABCB1, PTPRS, HSP90AA1, PDE4D, F10, MIF, TYR, XPO1, PRSS1, NOS2, TLR9, CDK4, ALOX15
Column: ao5c03751_si_001.pdf-12-Unnamed_1

Genes (32): SLC22A6, PLA2G4A, PDE2A, PABPC1, MAPK11, CYP2C19, CTSS, CRHR1, PTGFR, PHF8, CNR1, CACNA2D1, CDC45, GALR3, SLC16A1, GABRB2, MEN1, FABP2, KDM2A, RARB, VDR, CYP26A1, GSTK1, CYP2D6, GABBR1, RXRB, RXRG, MAPK9, PGGT1B, ADRB3, PTPRC, UGT2B7
Column: ao5c03751_si_001.pdf-12-Unnamed_2

Genes (32): ERN1, SIRT2, CA5A, BCHE, YWHAG, MET, CLK1, CA5B, CA2, CA3, WEE1, CA1, KIT, DYRK1B, CHRNA7, CA13, ESRRA, CTSB, ACHE, SRC, MMP3, CA6, DYRK1A, F3, KLK1, HSD17B2, ESRRB, AKR1B1, DNM1, KDR, FGFR1, KLK2
Column: ao5c03751_si_001.pdf-13-EDNRA

Genes (35): GPR84, PTGES, MMP8, NFKB1, MMP1, SLC6A2, SLC29A1, CHEK2, SIRT1, ADORA2A, PFKFB3, ADRB1, EPHX2, MGAM, MMP7, RELA, IKBKB, SLC5A1, ALOX12, ADORA2B, ADRB2, EIF4A1, FNTA, CHEK1, FBP1, PRKCE, HTR2C, SLC5A4, PTPN2, HTR2A, KISS1R, TERT, SLC28A3, PTGS2, TNF
Column: ao5c03751_si_001.pdf-13-TBXAS1

Genes (33): MDM2, HDAC8, EPHB4, HDAC1, BCL2, PDE5A, CTSD, SGK1, DRD1, APP, SNCA, GRK2, MAPK14, PDGFRB, HDAC4, AURKB, TRPM8, HTR7, TGM2, HDAC3, CTSK, TRPV1, CAPN1, SYK, CDK1, CCNE2, KDM1A, CYP1A2, ODC1, HPGDS, CCNB1, PDGFRA, BRAF
Column: ao5c03751_si_001.pdf-13-IGFBP3

Genes (34): PYGL, CAMK2B, ARG1, AVPR2, NEK2, GABRA1, GABRA6, MAPT, XDH, AMY1A, PIM3, GABRA5, DRD4, PTK2, ALOX5, TOP2A, EPHA4, NAE1, CD38, GABRA3, TTR, OPRK1, PKN1, MELK, KDM4E, GLO1, TOP1, MPO, GPR35, CDK6, ACP1, CCNB2, MCL1, PDE10A
Column: ao5c03751_si_001.pdf-13-EPHA5

Genes (33): GRIN2B, MERTK, TACR2, PTGIR, SREBF2, RARG, WNT3A, DRD3, PRKCZ, DHFR, STAT6, NPY5R, SQLE, HTR1B, AVPR1A, PCNA, DRD5, HTR1A, TSPO, MAPK10, MPEG1, GRK6, HPGD, FKBP1A, CHRM1, GRIN1, ELANE, KIF11, SPHK1, NAAA, WDR5, CDC7, PRF1
Column: ao5c03751_si_001.pdf-13-CXCR1

Genes (35): PTPN6, IDO1, PTGDR2, SLC6A4, GLUL, PPARD, MAPK3, NR1I2, FABP4, GPBAR1, G6PD, SRD5A2, UBA2, EEF2K, HAO1, IL6, PGR, LTB4R, NR3C2, FABP5, FAAH, CD81, FABP1, PTPRF, NR1I3, SAE1, FFAR1, FDFT1, FABP3, SLC6A3, NR1H3, CYP51A1, PREP, HMGCR, RORA
Column: ao5c03751_si_001.pdf-13-SERPINA6

Genes (34): HK1, OGA, TLR4, CDA, HK2, NR0B2, HSPA5, GCG, PPP2CA, PPM1B, KDM4D, TRPA1, HSPA8, GBA1, TK1, MANBA, AHCY, HCAR2, ADK, GAA, PPP1CC, FUCA1, GLRA1, ADA, LARS1, GLRA2, MME, GABBR2, SLC28A2, PNP, VARS1, KDM3A, PPP2R5A, RBP4
Column: ao5c03751_si_001.pdf-13-CYP26B1

Genes (31): HNF4A, PIK3CB, PTGER3, NQO2, IGF1R, GSK3B, CYP2C9, CALM1, HDAC5, AURKA, DUSP3, PIK3CA, CYP3A4, MMP9, PTGER4, CCNE1, PGF, CA9, PTPN1, PTGER2, MMP2, VCP, PDPK1, HDAC9, GRM2, BCL2L1, INSR, CDK2, NOX4, HDAC7, VEGFA
Column: ao5c03751_si_001.pdf-14-PTGER1

Genes (30): ALK, CCND3, PARP1, HDAC2, COMT, MKNK1, JAK3, PIM2, MTOR, ABL1, PIM1, RAF1, CASP7, EGLN1, MPI, LNPEP, EP300, RET, MAP2K1, FNTB, DAO, HSD17B3, LCK, CYP17A1, CYP11B2, CYP11B1, CA14, CASP3, TYMS, HTT
Column: ao5c03751_si_001.pdf-14-CFTR

Genes (27): EPHA2, GSK3A, DAPK1, BLK, GABRB3, CASK, PIP5K1C, CSF1R, GABRG2, YES1, DSTYK, DAPK3, MYLK, CCNB3, LRRK2, FYN, FLT1, TAOK2, HIPK4, PIP4K2C, MAP2K3, FLT3, PHKG2, GRK7, PIK3C2G, FLT4, AR
Column: ao5c03751_si_001.pdf-14-AKT1

Genes (29): ACVR1, CDC25B, HDAC6, TBXA2R, S1PR1, AKR1C4, AKR1C2, CDC25A, MMP14, BMP4, ST6GAL1, AKR1C1, TGFBR1, AHR, DPP4, HTR3A, NUAK1, BMP1, KDM4B, ROCK1, APEX1, PTAFR, MAOA, CMA1, PDE7A, SCD, KDM5C, S1PR3, AKR1A1
Column: ao5c03751_si_001.pdf-14-NEK6

Genes (30): OPRM1, SCN9A, NEK1, IMPDH2, AXL, ADRA2B, CCNA2, TEK, ADRA2C, P2RX3, MMP15, MDM4, AGTR1, CCNA1, OPRD1, NR1H4, PLA2G7, PRKCA, RAC1, ADRA2A, LTA4H, KCNA3, MAP3K8, PRKACA, MPG, CDC25C, TKT, GSR, FGR, MMP26
Column: ao5c03751_si_001.pdf-14-KCNA5

Genes (29): CXCR4, GPR55, TMIGD3, RGS8, PPP1CA, MMP25, IMPDH1, MGLL, MTNR1B, MTNR1A, MT-CO2, HCRTR2, ALDH3A1, FEN1, TRPC3, THRB, NCEH1, CHRM5, ALDH1A1, TRPC6, GABRA2, ERCC5, ADRA1B, HCRTR1, HTR6, MAP4K4, CTRC, THRA, RGS4
Column: ao5c03751_si_001.pdf-14-PON1

Genes (19): DRD2, HTR2C, NR3C1, HTR1A, MAOA, NOTCH3, TPH2, TNF, APOE, HTR2A, CRH, CRHR1, FKBP5, IL6, SLC6A4, TPH1, COMT, BDNF, PRL
Column: ao5c03751_si_001.pdf-15-Unnamed_0

Genes (16): TFAP2A, IL18, HTR6, ZBTB2, FUT1, ACHE, TBP, SERPINA1, FKBP4, PREP, PDE4B, GAP43, HTR2A, ZNF80, IL4, NOS3
Column: ao5c03751_si_001.pdf-15-Unnamed_1

Genes (17): SCT, IGF2R, PLN, ITGB2, B3GAT3, HPX, C19orf12, CALB2, INPP5E, DGKI, COL7A1, RAB39B, CSN1S1, SRSF2, HCFC1, SCN8A, GC
Column: ao5c03751_si_001.pdf-15-Unnamed_2

Genes (19): CLOCK, CREB1, HTR3A, CRP, NTRK2, DRD4, CYP2D6, GRIN2B, MAPT, OXT, GNB3, NPY, SLC6A3, HTR1B, GRIA1, IL1B, IL10, SLC6A2, POMC
Column: ao5c03751_si_001.pdf-16-MTHFR

Genes (11): TTR, GSR, SYN2, EP300, SGCE, SHBG, RGS4, IL1RN, RAF1, PNOC, TF
Column: ao5c03751_si_001.pdf-16-C9orf7_2

Genes (18): CCND2, STXBP1, NTRK3, HSPG2, KNG1, SERPINA6, CASP3, AGTR2, MTR, GPC6, F3, AMY1A, AVPR1A, GABRB2, SETD5, CASR, CYP2E1, GHR
Column: ao5c03751_si_001.pdf-16-RERE

Genes (17): UCN3, CHST3, VPS13C, SOX9, GCG, FOXP2, PLAT, ATRX, AHDC1, HMCN1, DLL1, GNAI3, ITGAM, GALR1, GRM4, MPO, PDE9A
Column: ao5c03751_si_001.pdf-16-PMM2

Genes (19): ETS1, FDFT1, ERBB2, PROKR2, BAX, VAMP2, ADNP, ITGAL, SORT1, CCKBR, LGI1, FCGR2A, EEF1A2, MAPK8, PIK3CG, PTPRG, MCHR1, C4A, NR1H2
Column: ao5c03751_si_001.pdf-16-CSTB

Genes (20): SPTAN1, MBP, GATA4, WNT5A, STUB1, CASD1, BET1, FCGR3B, DTD2, PLXNA2, CGA, STAT4, ADAR, GNA11, PTX3, NSF, CPLX2, IL6ST, PLCB3, GPM6A
Column: ao5c03751_si_001.pdf-16-DYNC2_H1

Genes (19): VPS13A, NIPA1, CARTPT, DPF2, EIF2B2, PEPD, WDR7, KDM4C, AMH, MYCN, DCC, AGRN, DGUOK, ATP1A1, FNDC5, ATXN10, KCNN3, PIK3CD, IRS1
Column: ao5c03751_si_001.pdf-16-NSUN2

Genes (20): INS, GSK3B, ABCB1, GRIA2, OPRM1, PCLO, LEP, GRIA3, ACE, ESR1, TH, TWNK, DISC1, DRD3, CNR1, NR3C2, GRM1, DCTN1, IFNG, NOS1
Column: ao5c03751_si_001.pdf-17-OXTR

Genes (11): PTEN, GLI2, AVP, ACSL4, DMD, IL1R1, DAO, LBR, PTCH1, HTR7, SELP
Column: ao5c03751_si_001.pdf-17-SMPD_1

Genes (20): BGLAP, MMP1, DRD5, FTO, TACR3, MMP2, CYCS, IL13, IFNA2, GRIK3, IL6R, GRIN2C, IL1RAPL2, AMY1C, AIP, CSMD1, AMY1B, SPR, AGER, HMOX1
Column: ao5c03751_si_001.pdf-17-HSPA1A

Genes (19): PEX6, WWC1, IRF6, ASMT, VIPR2, SGK1, CALB1, IFNB1, CP, CCL5, HTR5A, GAS1, JUN, HCN1, NLGN1, IGFBP2, PLCG1, FADS2, ACTB
Column: ao5c03751_si_001.pdf-17-ABL1

Genes (17): ABAT, CTSD, ATXN7, TUBB, LYL1, GUSB, SELL, ANXA2, TCF20, DPYD, TBCE, TK2, BMP7, BMP6, CD36, ACP1, LTA4H
Column: ao5c03751_si_001.pdf-17-SQSTM1

Genes (19): TRAF6, ARID1A, CSF2, SMS, MDGA2, YWHAE, ZBTB24, APOH, RPS27A, CHD2, PCDH19, HCRTR2, LMNB1, TBX21, CBL, KAT6B, MPP4, ACTG1, RET
Column: ao5c03751_si_001.pdf-17-ADCY7

Genes (18): CDH11, MYH6, SNCG, GLS, TRDN, MT-ND5, SIRT2, PDE3B, GGH, PSMB4, MYH7, DDAH2, PSMB8, AHR, USP9X, NLRP3, MSTO1, EHD3
Column: ao5c03751_si_001.pdf-17-GDI1

Genes (19): GRID2, CHRM2, FMR1, GDNF, GAD1, IL2, ALB, GAL, XBP1, FGFR1, MAOB, S100B, P2RX7, IGF1, GHRL, NGF, GRIN2A, SNCA, HTR1D
Column: ao5c03751_si_001.pdf-18-PER3

Genes (20): CDON, CHRNA4, LIFR, PTK2B, GHRH, MOG, BCR, PSAP, PDGFRB, EDNRA, ADRB1, TP63, SCN5A, SLC1A4, GABRA3, CHMP2B, STAT3, CLN6, XK, ARVCF
Column: ao5c03751_si_001.pdf-18-ADM

Genes (15): OGG1, RTN4, PTPN11, NODAL, PRKCB, XDH, TIMP2, SIN3A, ATXN1, PTH1R, CD79A, SUFU, CCL3, VIM, FGF23
Column: ao5c03751_si_001.pdf-18-M6PR

Genes (17): DUSP6, PPOX, CD4, BMP4, SMC3, THBS1, PIK3CA, CST3, GSTM1, PTK7, VCAN, PTH, DICER1, TYR, PANK2, CHD8, TAC3
Column: ao5c03751_si_001.pdf-18-MEG3

Genes (20): DFFB, IL11, FAF1, CORT, CRIPT, FZD3, PECAM1, SMO, LRP2, CIT, ELANE, ADCY8, GRIN2D, HIF1A, HARS1, JPH3, ATP1A2, ARID2, TLR3, EDA
Column: ao5c03751_si_001.pdf-18-PAPLN

Genes (17): BDH1, ALPP, TBK1, PIGN, CLIC2, NT5E, UBE3B, FTSJ1, GRB10, MRAS, KMT2C, TGFA, UBE2A, MAP1B, SHC4, RASA1, PPT1
Column: ao5c03751_si_001.pdf-18-GABRR1

Genes (21): MAPK1, NPAS2, BRAF, WFS1, APP, HCRT, POLG, CYP1A2, BMAL1, RORA, SOD1, SST, PICK1, AKT1, GRM5, MAP2K1, GBA1, DRD1, MECP2, DAOA, DTNBP1
Column: ao5c03751_si_001.pdf-19-RELN

Genes (19): FOLH1, BMP2, CALR, CSF1R, IL18R1, BCL9, FAM20C, RAI1, CCKAR, TSNAX, KLHL7, ELP4, FAS, PDE5A, AGT, VWF, PSMD9, IGF2, ATXN3
Column: ao5c03751_si_001.pdf-19-IGF1R

Genes (13): SKI, ALAS2, PARP1, SCN9A, TMPO, ARC, PLP1, PAK3, NBN, KCNQ1, RBP4, CLCN1, FGF20
Column: ao5c03751_si_001.pdf-19-EIF3F

Genes (18): MYC, DVL1, TFRC, KCNJ2, PKDCC, SHANK2, KISS1, KARS1, FHIT, AQP4, CDH13, ORM1, CUX1, ADCY5, ACTC1, MT-CO1, ITIH4, BCL2L1
Column: ao5c03751_si_001.pdf-19-MT-TL1

Genes (17): GNAT2, NDEL1, CX3CL1, EZH2, FOXP3, IL24, ALMS1, HDAC5, NEFL, IL20, KCNH5, MKLN1, NOTCH1, COL9A1, CD40, PTK2, RTN4R
Column: ao5c03751_si_001.pdf-19-EDAR

Genes (19): CEP290, AXIN2, IL12B, EFS, NEK1, FEV, GSTT1, DNAJC5, FTL, VLDLR, JAG1, EIF2S1, CLIP1, EXTL3, IGFBP6, TIPIN, HIVEP1, DES, VPS35
Column: ao5c03751_si_001.pdf-19-KDM6B

Genes (21): CYP2B6, LRRK2, DBH, PER2, IDO1, CXCL8, CYP3A4, CYP2C9, GRM2, TACR1, TSPO, IFNA1, DCANP1, CRY2, SIRT1, NR1D1, GNRH1, DLG4, KRAS, GRM7, PDLIM5
Column: ao5c03751_si_001.pdf-20-AVPR1B

Genes (13): NGFR, LRP8, IDUA, HRAS, TSC2, SOD2, TTC9B, OPN4, GNAI2, MAP2, LPL, EGF, GJA1
Column: ao5c03751_si_001.pdf-20-FAAH

Genes (19): DNMT3B, ZIC2, LTA, CLCF1, CCDC22, EMP1, PRKCE, DUSP19, FLNA, APOB, UCN, NF1, EHMT1, ALX4, SAT1, MEN1, HDAC9, SNCAIP, LEPR
Column: ao5c03751_si_001.pdf-20-KCNQ3

Genes (14): GALR2, AADAT, GLUD2, HDAC4, NFIL3, ARTN, GMIP, SELE, GNAO1, GPR39, EPM2A, CCND1, BRCA1, AP2M1
Column: ao5c03751_si_001.pdf-20-IFNAR1

Genes (17): CEP85L, THOC1, CDKN3, PALS1, GNRHR, NEB, TRPS1, NPC1, IAPP, CCR6, SMAD4, TIMP1, CASP9, AANAT, NTS, FBXO31, LIMK1
Column: ao5c03751_si_001.pdf-20-NAGA

Genes (17): MCTP2, MTRR, CDKL5, SNAP29, MYOD1, SORL1, OPA3, GLB1, CHRNB2, PIP4K2A, POGZ, NPR2, NFKBIA, COL9A2, CHRNB4, CD8A, LIG4
Column: ao5c03751_si_001.pdf-20-TTN

Genes (15): SETD1A, DAGLA, CLU, SUMF1, NQO1, DSCAM, FOXA2, HGF, AHCY, PTPN5, TWIST1, DMRT3, HRH2, SCHIP1, TREX1
Column: ao5c03751_si_001.pdf-20-TSC1

Genes (17): PRKN, CRHBP, NTF3, CREBBP, GRIN1, TP53, DNMT1, DPP4, GFAP, NRXN1, NR4A2, GRM3, TRH, IL2RB, TPO, CRY1, TAC1
Column: ao5c03751_si_001.pdf-21-GNAS

Genes (20): NPPA, POLG2, MC2R, CD96, HDAC6, HRH1, PIEZO2, KMT2E, BMPER, ALG9, TFAP2A, NCAN, BMAL2, IQSEC2, TNFAIP3, CDKN1A, RRM2B, WAC, SLC18A3, SIGMAR1
Column: ao5c03751_si_001.pdf-21-BICC1

Genes (14): SLC5A7, ATP7B, CRIPTO, ERF, ARSB, IL19, KITLG, GAPDH, ADK, ENO2, CD14, LMX1B, RETN, FH
Column: ao5c03751_si_001.pdf-21-TAF1

Genes (19): LIF, NALCN, AGPAT4, CYP2A6, COG2, COX5A, VCL, EBF3, SOX11, CCR5, PRKCD, NLGN3, KL, NAA10, POR, MSH2, IFT88, RAPSN, EIF4E
Column: ao5c03751_si_001.pdf-21-FUS

Genes (19): UBE3C, PURA, PIGL, GRK2, PPARA, PITX2, FCGR3A, EPHB1, GLT8D1, CRKL, FOSB, PDSS1, ZMIZ1, IL33, TRIM32, ARF3, DUSP1, GPHN, PTPRD
Column: ao5c03751_si_001.pdf-21-INSR

Genes (16): SYT3, CYP3A5, BSCL2, TPH2, GABRE, SORCS3, PRKCZ, BSN, PANX1, KCNJ10, RIMS1, SYT7, CYP3A7, NRN1, CSNK1D, COX15
Column: ao5c03751_si_001.pdf-21-MIR135_A1

Genes (19): PDYN, DVL3, COL1A1, HTT, PIK3R1, CRHR2, ADIPOQ, PSEN1, DLG1, VEGFA, PLA2G6, CHAT, CALCA, PRNP, MAP2K2, GCH1, NOS2, GRIK2, TOR1A
Column: ao5c03751_si_001.pdf-22-ADCYA_P1

Genes (21): TNFRSF1B, ELN, TTF2, EPO, MAPK14, PDE4D, DGKH, NDUFV2, TBX1, CBLN1, DISP1, SLC16A2, DPYSL2, GATA1, SLC25A4, CNP, GGT1, PIK3C2A, KCNH2, PLCB4, KMT2B
Column: ao5c03751_si_001.pdf-22-TONSL-AS_1

Genes (16): TRPV4, CHI3L1, AP2S1, GNAI1, APOA1, NRAS, GPC4, TRRAP, QKI, NCS1, KCNJ5, ALG3, LCN2, SMC1A, NR1H3, L1CAM
Column: ao5c03751_si_001.pdf-22-APC

Genes (19): TDO2, GLO1, SCARB2, ASXL3, CYP1B1, GRIK5, PTGS1, SOST, PAM16, MT-CO3, ITGB4, FASN, KMO, F5, IL7, PCDH15, TLR2, NVL, IL3
Column: ao5c03751_si_001.pdf-22-CACNG_2

Genes (16): BUB1B, ANTXR1, LTF, ATRIP, PNKP, SPP1, SLC6A9, HLA-A, DPP10, STK32C, ZDHHC8, KCNN2, RNF123, DHCR7, ATF2, KISS1R
Column: ao5c03751_si_001.pdf-22-RABL2B

Genes (14): KCNA1, CHRM1, GABRQ, CHRM3, ORM2, GABRP, KCNH7, NTRK1, CHRM4, HRH4, CYP2C8, CHRM5, ABCG2, KCNH6
Column: ao5c03751_si_001.pdf-22-GABRG_1

Genes (19): PON1, IMPA1, ALDH2, AR, FOS, GAD2, PTGS2, SLC1A2, FGFR2, GPR50, CAT, ITIH3, ANK3, FADS1, MTOR, HP, CCL2, IL2RA, IL1A
Column: ao5c03751_si_001.pdf-23-NRG1

Genes (12): DDC, TG, FGFR3, NFIX, NRGN, NPAS3, HMBS, FGF2, F2, PPBP, RYR1, ZEB2
Column: ao5c03751_si_001.pdf-23-PLCB1

Genes (20): USH2A, TREM2, PINK1, PDCD1, GLUL, MAG, IL17A, MBD5, NKX2-5, CDH23, CCBE1, DIO2, ADRA2C, USP8, NUCB2, GRM8, MAN2B1, SLC18A1, TBC1D24, VCP
Column: ao5c03751_si_001.pdf-23-GPX1

Genes (18): CSF3, GALR3, STAG2, ATP10A, KCNQ2, ARID1B, APAF1, FMO3, CPOX, HSPA5, KCNH1, RUNX2, ARRB1, TBR1, HSPA4, DDX52, PTPN22, NPSR1
Column: ao5c03751_si_001.pdf-23-CXCR4

Genes (16): ZFPM2, NTN1, NUS1, ROR2, HDAC8, MDGA1, SNCB, HTR3D, PROK2, CDH17, MAPK10, SCD, DDIT4, PSEN2, GALT, MMP7
Column: ao5c03751_si_001.pdf-23-WDR35

Genes (18): KCNB1, GAST, EIF2AK3, AKAP5, RAD21, NOL4, PSAT1, CSF1, MOBP, FGA, ACTA1, PMS2, DMRT1, AMPD2, HBB, IQSEC1, BRAT1, CDH2
Column: ao5c03751_si_001.pdf-23-CAPN3

Genes (13): BCHE, CYP2B6, UGT1A1, SLC18A2, ADRB3, GLRA1, TAAR1, GSTP1, CYP1A1, ABCB11, CALM1, HTR1F, CES1
Column: ao5c03751_si_001.pdf-23-UGT1A4

Genes (41): MAPK1, SNCA, GSK3B, NR3C1, APP, ABCB1, DRD4, GRIN2B, CYP2C9, OPRM1, HTR1B, CNR1, SLC6A4, GBA1, IL6, DRD3, SLC6A3, HTR2A, AKT1, RORA, DRD1, MAOB, HTR3A, ESR1, COMT, MAPT, NR3C2, BRAF, HTR1A, GRM5, MAP2K1, SLC6A2, TNF, GRIA1, CYP2C19, MAOA, IL2, CYP1A2, FGFR1, DRD2, HTR2C
Column: ao5c03751_si_001.pdf-25-Intersection_target

Genes (41): ADA, ADRA2A, HSD11B1, GABBR1, ACHE, TACR2, FGFR2, PTGS2, PRKCA, NOS2, HTR7, ADORA1, VEGFA, ALDH2, PDE4B, PIK3R1, FAAH, DAO, PREP, MAP2K2, ADRA1A, SHBG, AGTR1, ESR2, PRKACA, MTOR, EP300, SERPINE1, GABRA2, CHRNA7, TTR, AR, PON1, HTR2B, PLA2G4A, HTT, GABRB3, RAF1, IGFBP3, PPARG, MMP9
Column: ao5c03751_si_001.pdf-25-Unnamed_0

Genes (41): OPRK1, F3, CASP3, AMY1A, MIF, ADRB2, FGFR3, BCL2, ADRB1, GRM4, JAK2, SERPINA6, MMP2, GABRA3, MAPK14, PDGFRB, CCND2, CASR, CSF1R, VCP, MMP1, VDR, CHRNA4, GLUL, PRKCE, AKR1A1, SIGMAR1, ADRA2C, F2, PDE5A, EDNRA, HDAC6, ABCC1, AVPR1A, CDK5, GABRB2, PDE4D, IGF1R, DRD5, PDE4A, HDAC9
Column: ao5c03751_si_001.pdf-25-Unnamed_1

Genes (41): CTSD, FDFT1, MTNR1A, TYR, HSPA5, HDAC8, GLO1, MAPK8, SCD, DYRK1A, GABRA6, ADK, FASN, GUSB, MCHR1, PIK3CA, BCL2L1, CAMK2B, ALOX5AP, HSD11B2, CCND1, MTNR1B, NR1H3, SCN9A, CYP1B1, MAPK10, BMP4, NPY5R, LTA4H, RPS6KA3, IRAK1, ALOX5, HDAC4, RBP4, ADRA2B, ACP1, PTGS1, ERBB2, PIK3CG, MMP7, ABAT
Column: ao5c03751_si_001.pdf-25-Unnamed_2

Genes (37): CHRM1, NEK1, PIK3CD, HCRTR1, TNFRSF1A, CSNK1D, CXCR4, ADRA1B, RGS4, CRHR1, GLRA1, KCNMA1, KDM4C, GRK2, KISS1R, CALM1, BCHE, SIRT2, PDE10A, AHR, ABCG2, GSR, PRKCZ, PPARA, ADRB3, HCRTR2, MEN1, GSTP1, HTR6, NTRK1, CHRM5, PDE2A, CYP2D6, UGT2B7, GALR3, CES1, AHCY
Column: ao5c03751_si_001.pdf-25-Unnamed_3

Genes (8): TSPO, LRRK2, IDO1, GRM2, SIRT1, DPP4, GABRA1, GRIN1
Column: ao5c03751_si_001.pdf-26-CYP3A4

Genes (8): CYP19A1, HMGCR, OPRD1, ADORA2A, TLR4, MAPK3, GABRG2, TRPV1
Column: ao5c03751_si_001.pdf-26-GABRA5

Genes (8): SGK1, PARP1, PLA2G2A, GCG, ABL1, PTPN11, HSP90B1, XDH
Column: ao5c03751_si_001.pdf-26-MPO

Genes (8): ELANE, HDAC5, PGR, RET, CHRNB2, EGFR, INSR, PTK2
Column: ao5c03751_si_001.pdf-26-CYP17A1

Genes (16): CHRNA4, ADRA1B, ADORA2A, AGTR1, ADRA2B, ADRA1A, CHRM5, TSPO, ADRB3, ADRA2A, ADORA1, CHRM1, ADRB2, ADRB1, ADRA2C, AVPR1A
Column: ao5c03751_si_001.pdf-27-Neuroactive

Genes (13): DRD5, CAMK2B, EDNRA, AKT1, ADRB2, EP300, DRD2, CRHR1, BRAF, CALM1, CHRM1, DRD1, ADRB1
Column: ao5c03751_si_001.pdf-27-Unnamed_2

Genes (14): IGF1R, SNCA, KRT1, MAOA, F2, PPARA, PTGS2, COMT, TLR4, MAP2, PGR, SIRT1, BCL2L1, MMP9
Column: ao5c03751_si_001.pdf-27-Unnamed_3

Genes (15): ADRB1, DRD5, CALM1, CHRM1, AGTR1, ADRB2, CAMK2B, EDNRA, ADRB3, AVPR1A, DRD1, ADRA1A, CHRNA7, CHRM5, ADRA1B
Column: ao5c03751_si_001.pdf-27-Unnamed_4

Genes (22): GLRA1, F2, GABRA2, MCHR1, GABRB3, GABRA6, GABRB2, GCG, GABBR1, EDNRA, CNR1, GABRG2, GABRA5, DRD5, GABRA3, DRD2, GABRA1, DRD1, DRD3, CRHR1, DRD4, CHRNB2
Column: ao5c03751_si_001.pdf-28-CHRNA7

Genes (18): MAPK8, RAF1, HTR6, PDE4A, PDE4B, GRIA1, PDE10A, PIK3CD, PIK3CA, PIK3R1, HTR1A, HTR1B, GRIN2B, PDE4D, MAPK1, PPARA, MAPK3, GRIN1
Column: ao5c03751_si_001.pdf-28-GCG

Genes (14): NR3C1, TNF, MAPT, MTOR, ERBB2, AR, GSK3B, IL2, IL6, APP, RAF1, CASP3, JAK2, PTK2
Column: ao5c03751_si_001.pdf-28-PIK3C_D

Genes (20): ERBB2, NOS2, RET, VEGFA, HTR6, FGFR2, PDGFRB, HTR2A, NTRK1, FGFR3, GRM5, TACR2, GRIN1, CXCR4, HTR2B, HTR7, PRKCA, FGFR1, HTR2C, PRKACA
Column: ao5c03751_si_001.pdf-28-EGFR

Genes (25): HTR2C, HTR1B, HTR2A, GRIN2B, GRIN1, GRM5, KISS1R, NR3C1, NPY5R, MTNR1B, TRPV1, OPRM1, HTR2B, HCRTR2, GALR3, GRM2, OPRK1, GRM4, MTNR1A, HTR6, HTR7, HCRTR1, HTR1A, TACR2, OPRD1
Column: ao5c03751_si_001.pdf-29-GRIA1

Paper: PMC12223915
